Gene lists read by software from the paper's tables and supplementary files (Rummagene). Names were converted to human gene symbols, whatever the organism studied; row order is not kept.

Genes (5): SNAI2, SPARC, HGF, LOX, ID1
Column: cells-06-00045.nxml--Protein_Pathway
Caption: alternative pathways in GBM to induce migration and invasion [128], described in detail in **Table 1**  TWIST1 induced pathways and proteins in GBMPeriostinFibronectin 1SPARCSNAI2ID1HGFLOXCadherin 11BMI1/EZH2

Paper: PMC5755503
